Paper: PMC6731223
Source: Rummagene, which extracts columns of genes from supplementary tables. Genes are given as human symbols even where the study used another organism, and not in the table's order.

Column: 41467_2019_Article_11872.nxml--Groups
Caption: We transformed wheat and barley with the fosmid PC1104 ( = F**2**)  Transgene expression and plant responses to Puccinia striiformisG1G2G3G4G5G6G7G8
Genes (6): BAG6, C6orf47, CLIC1, GPANK1, MSH5, PRB3
